Paper: PMC8863647
Gene lists read by software from the paper's tables and supplementary files (Rummagene). Names were converted to human gene symbols, whatever the organism studied; row order is not kept.

Column: GEPI-46-105-s001.xlsx-S_Table_6-Unnamed_52
Caption: DBP on SBP (0.864 ± 0.005 and 0.862 ± 0.005 by IMRP, respectively, Table **S1**)  Supporting information  Click here for additional data file
Genes (6): DKK3, EFL1, GNG12, HSD17B11, MDN1, PSMD1
